Paper: PMC5804349
Source: Rummagene, which extracts columns of genes from supplementary tables. Genes are given as human symbols even where the study used another organism, and not in the table's order.

Column: v1.xml-Table_1-Antigen_s
Genes (8): CD200, SDC1, CD81, NCAM1, CD27, CD28, KIT, CD19

Column: v1.xml-Table_2-Antigen; v1.xml-Table_3-Tested_Markers; v1.xml-Table_4-Tested_Markers
Genes (8): CD19, SDC1, CD81, KIT, CD27, NCAM1, CD38, PTPRC
